Source: Rummagene, which extracts columns of genes from supplementary tables. Genes are given as human symbols even where the study used another organism, and not in the table's order.

Genes (1798): CTHRC1, IL7, SFTPD, BCAM, LBP, IGFBP1, NAA10, GLP1R, EPO, NSFL1C, KCTD5, SCGB3A1, NHLRC3, NAMPT, ANGPTL4, TNFRSF1B, WFDC1, IGBP1, PRKG1, TBCB, ACRV1, PIGR, TGFBR3, ARTN, GAS6, BRD1, IL4R, LAT2, RIGI, PTPRS, ICAM4, TOP1, PDRG1, PPY, ARG2, KRT18, PGR, LEPR, FKBP4, CST5, HEXIM1, SERPINF2, CDH17, NIT2, STX7, LCN2, LGMN, DENR, FAM3B, CFC1, CEMIP2, CHP1, ADAMTS4, FCRL6, RABEPK, ANKRD54, DARS1, SCGN, PECAM1, SCN2B, ADAMTS1, ARG1, TSHB, LYSMD3, SUSD1, CCL11, TARBP2, RPS10, LONP1, ITIH1, SF3B4, CA13, KIR3DL2, SLMAP, ARF6, ANXA4, PPP1R2, PSMD5, SERPINA7, TXNRD1, ST3GAL1, CCL7, TGFB2, BCL2L1, SPINT1, CD7, CD48, GSTA3, IL20, CLSTN2, IL21R, FGR, KRT5, IL31, C1QTNF5, MFAP4, AK1, IL1RN, PRKAB1, CCN2, SCG3, SPOCK1, CCS, BCHE, DKK1, FABP2, NTRK2, CPB2, ERBB3, PTPRR, CXCL1, TP53I3, CTRL, CDK1, CTSF, PON1, DHPS, IL12RB1, CCL26, CST3, GALNT2, REN, PROS1, PDGFC, COL28A1, LILRA6, SPINK8, ROBO4, KLK6, FLRT2, RNASE6, LILRB4, CXCL9, EDA2R, PTPRH, CDNF, AGR3, CTSZ, IRAK4, DDC, IL15, VAV3, PILRA, IL11, VIT, AMN, COL1A1, CDH15, PKLR, CCDC80, GIP, LDLR, SMAD1, SAT2, CCL19, C1QL2, CTSB, B3GAT3, CD80, S100A3, TPMT, SMAD2, BST1, TPT1, FXN, NFATC1, APOD, APOH, GPI, CD69, PNLIPRP2, XG, GH1, CRIPTO, NLGN2, CD163, COL15A1, ARHGEF10, IL17D, ANGPT2, APOF, CHI3L1, LILRA4, COCH, USO1, NELL1, TMCO5A, HEBP1, CASP2, CD5L, CARHSP1, PLXNB3, NAGPA, DBI, SUMF1, NCR3LG1, SNRPB2, SPINK4, PQBP1, CCL14, NCR1, IL13RA1, PDIA3, ZNF174, CEACAM8, SERPINE1, ALDH5A1, RHOC, GHR, IL15RA, CSF2RB, DCTN2, AHSG, ANGPT1, LRP11, FCRLB, CFB, MSR1, CCN1, SSB, DDX25, GGH, FCRL5, RGMB, MIF, SYTL4, ICAM2, EEF1D, IL2RA, SERPINA6, VWF, EIF4B, ARHGEF1, INHBB, S100A13, CTSC, KLK3, COMP, MAPK13, RAD51, VTI1A, EDAR, TMED4, CDC37, TMEM106A, BATF, CEBPB, FASLG, CPVL, MDGA1, CA12, TMPRSS11D, HRAS, GAPDH, KIAA1549L, ANXA1, EPHA10, CD27, ARSB, HRC, TMPRSS5, RPE, CCL2, MPIG6B, CCL23, GRHPR, CD300C, IL1B, TALDO1, CPQ, BST2, EVPL, SIT1, SMC3, TNC, LRRC37A2, COL18A1, BCAN, FAM3D, ARHGAP25, MANSC4, QPCT, DNAJB1, MMP12, CHCHD10, SNX5, PRSS22, LRRN1, SIGLEC1, F10, NTF3, KLRF1, GZMB, GAL, CFHR4, CNDP1, IMPA1, SERPIND1, FEN1, HAVCR1, DPT, MMP13, FGF5, ITM2A, IL6, GET3, FKBP14, SOD3, PGF, PRND, IL36R, GSR, FIS1, GSTM4, C6orf58, COL9A1, PGLYRP2, IGDCC3, PTPN6, COX5B, CLEC4A, HSP90B1, CLGN, SIGLEC15, DCTPP1, CCDC134, CCL3, DCUN1D1, GPR101, RAB27B, CRNN, CA3, PRG3, ADM, CD59, SCARA5, TYRO3, VTA1, HS6ST1, MYOM2, PSAPL1, SERPINA4, CTSH, PXDNL, TNFRSF12A, FCN2, LEP, FABP6, ALPI, TLR3, GCG, CDH5, VIM, TFF1, CSF3R, LAMB1, PSIP1, PLCB1, TBCA, PSME1, KLF4, GZMA, BAG3, CRYBB2, GDF15, RBP7, FCGR2B, EIF1AX, FGFBP3, COL2A1, IL12B, GM2A, SFRP4, FABP1, MRPL58, S100A16, F3, DPEP2, HDAC8, IDUA, HAVCR2, MAMDC2, NEFL, PDIA5, ECHS1, CRTAM, AIDA, EZR, BRSK2, PLXDC2, FCGR2A, KITLG, PPIB, TACSTD2, EFNA4, IGSF3, PGD, DCXR, IL17RA, AKR1C4, ANG, ACAA1, FGFR2, MAPKAPK2, SERPINE2, GMPR2, NMT1, HSPB6, SNAPIN, SPINK6, MYOC, TIMD4, GSTA1, CD2, PPCDC, CERT1, NOTCH3, LMOD1, SCIN, MAPK9, CHRDL1, GJA8, SERPINF1, SEMA3G, LAMA4, ENO3, IFNL1, CST6, TPRKB, AK2, FSTL3, LSM1, CUZD1, MCTS1, JAM3, ITGB5, TPK1, KYNU, MSMB, IL20RA, CCN5, INSL5, CCL21, RAB6B, DSG2, VNN2, BACH1, CNTNAP2, FSHB, SBSN, CHAD, C8B, CD244, PCDH9, NT5E, GRAP2, HNRNPK, RTN4IP1, LRTM2, SFRP1, IGF2R, SCARB2, BTD, ARFIP1, CALB2, LAT, SNCA, SLAMF6, FSTL1, CD79B, CD99L2, AP1G2, MBL2, GMPR, MANSC1, FTCD, AHSP, PGM2, LGALS1, IFNGR2, GNPDA1, SH2D1A, DECR1, SLAMF1, EFHD1, HGF, RAB2B, PTGDS, CTSV, SAT1, TREM2, QDPR, HGFAC, CFHR2, CPA2, CD248, VEGFD, CPLX2, BTN2A1, CCN4, LRRC25, SNAP29, ENPEP, TIMP3, GRPEL1, KLRB1, IFNG, GLRX5, DYNLT3, ENPP5, AMIGO1, ITGB2, C9, MYBPC1, IGFBP6, PDE5A, RBP1, SPINK1, SLIT2, ADAMTS15, MXRA8, PRSS8, ADGRF5, STAU1, LYPD3, APOE, CDC42BPB, ECI2, NUDC, BLMH, FCAR, LTB, FST, BGN, PLSCR3, PRSS2, NRGN, INSR, SPARCL1, CLEC4C, KLK8, BAIAP2, DBNL, DNER, ITPA, RANBP1, HBQ1, INSL4, ENPP7, EHBP1, DKKL1, LILRA5, GC, CKAP4, MVK, NLGN1, SMNDC1, GFRA2, ATOX1, CSPG4, PPP1CC, STIP1, CFHR5, GABARAPL1, STAT5B, EIF5, THTPA, FCAMR, CLEC6A, EPHA1, IRAG2, RNASE10, CSF2RA, VEGFB, ST13, MTHFSD, AGR2, DEFB118, CRLF1, BID, CLEC12A, REG3G, DNAJB14, CCL20, RET, NOTCH1, FOLH1, DDR1, SERPINA11, SHC1, CST7, PODXL2, YY1, SORT1, SV2A, ASPN, CD63, HYAL1, CCL5, C1QBP, ZP4, IL1RAP, CFH, GUK1, APLP1, PTGES2, SERPINB8, IL17F, CD200R1, BMPER, PRCP, FOXO3, GPNMB, PLA2G7, DSG3, CRADD, MICALL2, LYN, CLEC4D, PRL, FOLR1, CLU, MUC16, EGFLAM, AMY2B, FHIT, UXS1, ABL1, CA7, CDKN1A, KIAA2013, SLITRK6, GALNT3, CNTN4, DOC2B, MAP2K1, CYTL1, KEL, LYZL2, IL20RB, ASAH1, CRYZL1, CASP10, CTRC, CD274, PDGFB, SMOC1, PLA2G2A, OSCAR, NCAM2, CLEC2L, WARS1, SH3GL3, AKR1B1, ANXA2, CXCL10, CST1, GBP1, CD4, GP5, CTSE, YWHAQ, GPC5, MLN, C7, HBEGF, AGT, FGF2, HSD17B14, RLN2, MSRA, PBK, BIRC2, KIRREL2, RSPO1, MFAP5, LY96, REG1A, IFNAR1, VWC2L, JCHAIN, APP, COMMD9, THSD1, SIRT2, CD46, LHB, IL3, IGFBP4, PSMA1, DTD1, MST1, CACYBP, FGF7, HK2, SELE, SIRT5, CCL8, CDSN, SPON2, GP6, PGLYRP1, NBL1, PAPPA, DCTN6, HDGF, UMOD, APOA2, PAFAH2, PSME2, CLMP, HMOX1, AZU1, HBZ, RAC3, IL31RA, HGS, PSG1, SIRPA, AOC1, MTIF3, PCNA, LAIR1, INSL3, FCRL3, EDF1, GADD45GIP1, PPBP, FOLR2, VPS4B, GSTP1, FLT3, TCL1B, PYDC1, TNFRSF4, PMM2, HS6ST2, ASGR2, IGFBP3, SH3BGRL2, ISLR2, GFRA3, NPDC1, VSNL1, PDCD6, SRP14, ADIPOQ, ACE2, PCSK7, ADAMTSL2, PLIN3, PLXNB2, CHL1, BMP10, MAP1LC3A, DDT, PTH, FGF12, FMR1, EGF, CEACAM3, PLAT, ACTN2, CGA, HRG, DSCAM, TNFRSF10B, ENAH, ERN1, ADAM12, YARS1, REXO2, UGDH, LRRC59, ATP1B2, TNFRSF17, CPM, SPINK5, ASGR1, BGLAP, CRELD1, CX3CL1, DYNLT1, PLXNA4, JAM2, EFNB2, CDHR1, PPIE, RAD23B, PTK7, LILRB5, TAFA5, CXCL6, KLK11, PRDX1, DGCR6, SIRPB1, PDZK1, SCN4B, ACVRL1, LTBR, CRTAC1, KIR2DL2, ADGRE5, MESD, AHSA1, MCEE, MET, PPIF, TIMM8A, EDDM3B, CXADR, RRAS, CLSTN1, XRCC4, PTP4A3, MMP9, CGREF1, KLB, ING1, PDIA4, IL1R1, CALB1, CD109, OSMR, SPINK2, SEZ6L, LTO1, CHGA, GLRX, CALY, PPME1, CCL27, MOG, VCAN, PRTN3, NEO1, IL17C, AKT2, LECT2, POSTN, LPCAT2, CBS, C1QTNF9, FLT3LG, NPPB, ADGRG2, HPGDS, MYL6B, BTLA, FAM171A2, DOK2, CPE, CD8A, RIDA, CD83, ARL2BP, NUDT2, SRC, LTA4H, DSC2, IL10RB, TGM2, EIF4E, CCL25, PRDX5, FCER1A, TARS1, MARCO, PLG, DOCK9, GAGE2A, CA1, SIGLEC8, SUOX, FAM171B, SIGLEC6, CD226, RBKS, TMEM132A, PLA2G10, MYOM3, BPIFA2, KLK10, FGFR4, MTHFD2, EDIL3, ENO1, DLL1, IDI2, CFI, MAX, PSMD9, AMY2A, SPARC, NMNAT1, DPEP1, CSNK1D, FGF9, CDCP1, CD300E, GPD1, AMBP, FKBP7, TNXB, CIRBP, NDRG1, BSG, PSMG3, CPB1, IDS, KLK14, IL17RB, LGALS8, DEFB116, NRCAM, CDH1, AGRN, SHBG, OXT, METAP2, TDO2, CES1, CSNK2A1, ADAMTS13, CLIC5, IL34, CXCL16, GPC1, IGF1R, XCL1, CD200, SEMA7A, KAZALD1, BMP4, GFRAL, TIGAR, EREG, DCUN1D2, LDLRAP1, IL10, DUT, SORD, TPSG1, F11, TMEM25, EPHB6, TNFSF13B, REG1B, FABP4, FGF23, ENO2, GFRA1, NID2, DDAH1, WFDC2, RARRES1, TXNDC5, SULT2A1, CXCL3, ENTPD2, APCS, RBM19, NGF, PTN, PECR, RNF43, SCARF2, PRDX3, TNFRSF13B, CSF3, CETN2, SMTN, NT5C3A, TNFRSF21, LGALS9, MDK, IL12RB2, TGFBI, TFPI2, BECN1, IL36G, ITIH3, LAIR2, C2, TRIAP1, CPA4, DLG4, FADD, MCEMP1, AKT3, SLITRK1, KLKB1, FGA, NTRK3, CD72, CA2, CRIP2, PNLIPRP1, RETN, CD58, EPHB4, KIT, TINAGL1, GLB1, LAYN, S100A11, CD177, CEACAM20, NCK2, CXCL13, NTF4, CAPN3, ENOX2, DIABLO, IL4, TIGIT, NEK7, NAGK, PSAP, A1BG, CAPG, PROK1, TXLNA, FABP3, TNFSF10, CASP3, TFRC, CR1, FAM20A, CEACAM19, CBLN4, MFAP3L, LRPAP1, CXCL11, BTC, NCF2, COLEC12, TST, PLXDC1, ANPEP, FABP9, CA11, PLTP, SUMF2, PPP3R1, GNAS, KLK12, CRYBB1, OPHN1, CTSD, BOC, ADH4, ACP6, ACADM, TIE1, PCSK9, CALCB, CLTA, BOLA1, IL22, BCAT2, ADGRE2, PEBP1, SMPD1, SH3GLB2, IL1A, RNF41, ARID3A, HIF1A, BLVRB, MATN2, DRAXIN, LGALS3, IGLON5, EPHA2, TNFRSF9, LGALS3BP, CNTN5, MAPT, TGFB1, METAP1, TNF, ENDOU, FAS, ACY1, CRISP2, ICAM5, IFNLR1, IGDCC4, CA5A, IST1, RELB, CD164L2, PMVK, PTEN, REG4, SERPINA3, HMBS, ROBO2, SERPINA5, TG, GABARAP, NME1, ITGB7, ART3, CDH6, F9, EFEMP1, STC1, IL18BP, CEBPA, JUN, MRPL52, NPTXR, FKBP1B, ACHE, SIAE, SEMA4C, TNFSF14, CNP, F2, EDN1, MMP7, RNASET2, PLAU, DLL4, MRC1, STK24, PTGR1, KLRC1, CYB5A, NRXN3, MASP1, HADH, CD209, ENTPD6, FURIN, CSRP3, ADH1B, ANGPTL1, F7, NCAN, SERPINB1, TTN, EBAG9, ASAH2, TFF3, VWC2, COMT, KIR2DS4, STX3, KIF1C, STX6, GKN1, GBP2, KIF22, ALDH1A1, TDP1, SMS, THBS2, RNASE4, P4HB, DOK1, ERMAP, NAP1L4, ITGB6, PRG2, CTRB1, ACAN, TNFRSF10A, RPA2, TRDMT1, NFKB1, ACP1, NUDT5, MSLN, FGF20, SMOC2, PSPN, PTPN1, GNLY, KLK7, S100P, CTSO, CPXM1, CD40LG, PKD2, NCAM1, APOA1, KIFBP, TLR1, MAP2K6, VSIR, CA8, CD5, RALB, LRP1, LY75, SERPINI2, WIF1, ATP5PO, SIGLEC7, GFAP, CLEC10A, PI3, ICOSLG, LRFN2, IGFBP2, DTYMK, DCTD, CXCL12, MZB1, TPP1, AKR1B10, ROR1, SAXO6, TAGLN3, NPL, FCER2, SNAP25, BNIP3L, AGRP, PDCD5, DUSP3, KLK13, IFIT3, BMP6, ADGRB3, CXCL8, LEFTY2, SORCS2, IVD, ERP29, CKB, CLEC1B, CD86, IL7R, GFER, ARHGAP30, AIFM1, ANGPTL7, HEPACAM2, CD207, SIGLEC5, F13B, LIF, CRISP3, ITGA5, APOC1, FBP1, NFASC, HMGCS1, SOD2, FLT1, TNFRSF14, MMP8, USP8, ARHGAP1, OMD, VAMP8, PYY, TIMP2, TNFSF8, B2M, NXPH1, CA4, CAT, ST6GAL1, STAMBP, SOD1, NGFR, SAP18, SPP1, FGFBP1, BPIFB1, PVR, HSPB1, SERPINB5, SWAP70, TK1, ATXN3, TNFRSF6B, GHRL, MMP10, PAFAH1B3, VSTM2L, PTX3, NPTN, LCP1, LILRB1, SOST, DPP10, TNFRSF8, CBLIF, FDX2, VASP, CDHR5, DNPH1, FN1, IL18, ITGB1, AFM, ARAF, CNTN2, APOB, GCNT1, TERF1, PNLIP, ACOT13, MAD1L1, ANXA3, PAEP, PENK, BAMBI, TYMP, KIR3DL1, ANXA10, PEAR1, VPS28, ANXA5, CALCOCO2, CELA2A, ICAM1, MAN1A2, STX4, C1orf56, APOA4, TEK, C3, ALCAM, ADAM23, TIMP4, IL6R, TNFRSF19, OMG, CRHBP, GP1BA, CD3G, CYB5R2, ISM1, ITIH5, BRD2, PCBD1, ADAM22, GGA1, ANGPTL3, VSIG2, SERPINA12, CRH, ITIH4, IL1R2, UNC5D, ICAM3, SERPINA1, AREG, ACP5, USP28, EFCAB14, FAP, LCAT, NOTCH2, IL5, MORF4L1, SNU13, FABP5, CCL22, UFD1, CCDC50, CEACAM21, CLINT1, LYVE1, GMFG, COL3A1, SATB1, TCL1A, FUT8, CXCL5, INHBC, STC2, CDKN2D, CLPS, TFF2, NECTIN2, GH2, ROBO1, DNAJA4, MAN2B2, CD55, ENPP2, KYAT1, PARK7, KRT19, MPO, POMC, MMP3, OPTC, PRKCQ, DKK4, EPHA4, MAPRE3, PDAP1, CSF1, LACRT, CDH2, PLAUR, ADA2, SMAD3, MIA, LY9, UBE2B, HSPG2, GAD1, TSLP, FCN1, CD33, RBM17, LAMP1, RBP5, HAO1, CRKL, CD38, ESM1, PF4, CA9, CLEC4G, CD300LF, NENF, RNASE1, LMNB1, CETN3, IL6ST, TPPP2, VEGFC, NT5C, CD93, GZMH, OBP2B, ERP44, CD3E, AGER, GDF2, VWA1, RGMA, TNFRSF13C, VEGFA, CNPY4, TIMP1, PZP, TFPI, MSTN, STAB2, TF, CASP8, NECTIN1, KRT17, DNAJB2, CR2, IL3RA, PTPN9, EGLN1, TANK, PDE4D, CSF2, SELP, GDNF, LTA, IFNGR1, ANK2, CFP, SLAMF7, ECE1, SUGT1, PTS, LIFR, FETUB, RNASE3, ATP1B1, CLPP, TOR1AIP1, CPOX, COMMD1, HPSE, GPHA2, ABHD14B, CA6, IL22RA1, ERBB4, DLK1, GLA, LPO, CCL28, EIF4G3, NPTX2, SEZ6L2, AFP, PALM, IL5RA, GCLM, APOL1, ENSA, SELL, ADAM9, KDR, ANXA11, HAGH, SERPINA9, MILR1, CLEC11A, CD160, DCN, TREML1, KLK4, PDGFA, HJV, LAP3, LILRA3, TNFSF11, ERBB2, IGFBPL1, OLR1, IL13, TNFRSF11B, IL18R1, C1S, NMI, HNF1A, PTH1R, MDH1, RNF149, CNTN1, SIGLEC9, GLO1, IL16, C1QTNF1, CCT5, ITGAL, HARS1, CSF1R, WFIKKN2, ALPP, VAT1, SCARF1, PPP1R14A, NXPH3, WFIKKN1, HS3ST3B1, GUSB, KCNIP4, CLSTN3, MATN3, EGFR, ADGRG1, TNFRSF1A, CCL18, MANF, ASRGL1, GOT1, UROS, CREG1, ABO, DKK3, CRIM1, PAM, HMOX2, CHIT1, KIR2DL3, CFD, RUVBL1, TLR2, ARHGAP45, SELPLG, NGRN, THPO, IL10RA, BAG4, TREML2, C1R, EIF4EBP1, ARHGAP5, SCT, NID1, CD300A, FRZB, SPART, S100A12, CD14, NPTX1, DPP7, TLR4, CRYGD, B4GALT1, TNR, C5, REG3A, ESAM, IL36A, ATP1B3, CLEC4M, CXCL14, ARB2A, SAA4, DPY30, CANT1, GBP6, GRN, CCL15, TNFAIP8, CILP, CXCL17, ACADSB, ITGA2, APRT, CNTF, UBE2L6, BLNK, LILRA2, ULBP2, MMP1, BRDT, TXNDC15, IGFBP7, KLK15, TXN, FGF19, IL32, CINP, HDGFL2, USP25, TNFSF12, SEMA4D, MB, RELT, PDGFRB, LRCH4, IL19, TNNI3, MEPE, RGS8, SHMT1, IL2RG, AIF1L, SERPINC1, LYPD1, C1RL, CHRDL2, VSIG10, GSN, PRDX6, LRIG3, CSDE1, SMPDL3A, CCL13, DAPK2, PDCL2, S100A4, ITGAV, DAPP1, MYL3, HPCAL1, THBS4, SPINT3, CHGB, GOLM2, PFDN2, SEMA6C, PAK4, SHH, NECTIN4, SEPTIN3, OSTN, C1GALT1C1, TBC1D5, NDUFA5, PROC, DNAJA2, MYO6, AMIGO2, ENTPD5, ECM1, CDH3, SPON1, CD70, TGFBR2, GRP, CLEC7A, FH, VASN, LRP2, IFNL2, BDNF, CTF1, NFU1, PLA2G1B, UROD, NADK, DPP4, YES1, RAB39B, TCN2, RGS10, LRIG1, CBLN1, TCN1, ERVV-1, DIPK1C, CDON, RRM2, DNAJB6, ADAM15, PPM1A, IL33R, IL17A, LGALS4, OLFM4, MFGE8, FLT4, TPSAB1, MEGF10, FCRL1, SPTLC1, AIF1, SETMAR, COL6A3, FOLR3, BCL2, SLAMF8, CCL17, OGN, PPT1, RTN4R, NAAA, SERPINH1, RRM2B, RSPO3, SPINT2, CAMKK1, CD36, PDGFRA, L1CAM, TAX1BP1, PDCD1, PRSS27, VCAM1, PDCD1LG2, RARRES2, LILRB2, FGF16, ALDH3A1, STX1B, HSPA1A, NRP2, LRTM1, CCL24, KLRK1, FGL1, CCN3, STOML2, TP53, GSTT2B, APEX1, STX8, PRKAR2A, C4BPB, GALNT10, ACE, OSM, OMP, IDO1, PARP1, CLC, S100A14, IL18RAP, CD74, ENPP6, MYDGF, TMPRSS15, IL2RB, NEDD9, IGSF8, ARSA, NDST1, CCL16, HTRA2, APOM, ALDH2, TMPRSS11B, NELL2, SERPING1, CLEC3B, LAG3, FCGR3B, NRP1, C1QA, ENG, PPP2R5A, ABRAXAS2, DAG1
Column: 44320_2025_158_MOESM5_ESM.xlsx-EV4-Olink_assay

Genes (1792): TFF1, LAYN, CDC42BPB, AMN, ENPP5, PAPPA, CRIM1, PTP4A3, CD8A, DKKL1, METAP2, ACAA1, NPTX2, NPTX1, RRM2B, ENOX2, TALDO1, IL6, NIT2, KEL, LRP1, TLR4, DNAJB1, CSF2, ANXA5, CCL25, ASAH1, IL17C, CPM, TPK1, PLAT, IL10RB, ANGPTL4, IGSF8, SRP14, AIFM1, TYRO3, PTEN, SMAD1, BAIAP2, SNRPB2, SYTL4, CSF1R, KLRC1, CLEC4A, YES1, FAM171B, VEGFC, PRG3, PEBP1, SMNDC1, CEBPB, NCR3LG1, BCAT2, PAK4, MANSC1, NID2, C1QTNF9, A1BG, KLK6, GFRA3, SCARB2, LSM1, CDSN, MATN3, SIAE, FGF5, CALB2, RETN, PTPN1, SERPINA11, LTA4H, CD248, ANG, TNFRSF13C, CSDE1, LRP2, IVD, DLK1, GFRA1, NME1, CCL13, MAMDC2, FGF16, EGFR, ACE, MRC1, KIAA1549L, HRC, COMMD9, CD69, KLF4, DRAXIN, PLG, ROBO1, PGR, THBS2, SIGLEC8, GHRL, SLAMF7, SPINT3, DEFB118, GGA1, IGFBPL1, ENDOU, MIA, HGF, CLSTN1, IL4, CIRBP, CCN2, DSC2, SAP18, ICAM2, LILRB1, CD4, C3, ADAM15, RGMB, ADAMTSL2, B3GAT3, CD83, RPE, FBP1, LILRA6, CD36, AFP, CTSV, ASAH2, FGF2, DPEP2, SPINK6, STAB2, CEBPA, LYN, KITLG, ACRV1, GLO1, SUMF1, C4BPB, CD160, CDHR5, KYNU, MAP2K6, PDGFB, CSF2RA, SIRT2, NRGN, NCK2, GOLM2, CXCL16, FCAMR, APOC1, GPC1, TNFRSF1B, LILRA2, SMS, C1QTNF5, INSL5, CNP, PLXNA4, KRT17, BDNF, ESAM, F7, AIF1L, COMP, NPL, TBCB, IFIT3, RNF43, LYPD3, C1QA, RAC3, TNFSF10, PGLYRP2, CTSO, DDR1, HNRNPK, WFIKKN2, KLK13, PLA2G2A, PPP1CC, MYOM2, EPHB6, ASRGL1, LTA, TARS1, DLL4, DCN, BCL2L1, LDLRAP1, CA7, SELP, ADH4, CNTF, UROD, RET, PECAM1, PAM, LCP1, DCTN2, TIE1, CCL26, BAMBI, CLSTN2, MAX, DUSP3, KDR, SEPTIN3, CRYZL1, RIGI, S100A11, CD3E, AIDA, SLITRK6, CXCL1, YY1, CXADR, EDA2R, IFNLR1, CST3, CXCL12, APLP1, GSTA1, CLEC3B, SHC1, SERPINH1, GPNMB, SORD, CCN5, CEACAM3, IGFBP3, GMFG, FADD, FUT8, LAMB1, TIMP3, SH3GL3, TREML1, CST7, GJA8, FTCD, CD164L2, C2, CXCL5, CD74, SMAD3, SETMAR, TDO2, PRSS27, CLEC4C, CAMKK1, APCS, PENK, ARAF, KLRB1, CLEC4M, PVR, DPP7, PSMD5, CEACAM19, FSTL3, RPS10, CCL5, C6orf58, MTHFD2, ADGRB3, CAT, CA1, CST5, NGFR, KLK12, WFDC2, CSF2RB, CEACAM20, OSM, CNDP1, CA6, STX6, SH2D1A, EZR, TACSTD2, IL12B, SPTLC1, LILRA5, IL18, EBAG9, MST1, EVPL, SFRP4, CLEC12A, HYAL1, FCGR2B, GP1BA, LMOD1, F2, EREG, CFD, NRP1, COL2A1, PPIE, ATP5PO, TIMD4, DNAJB2, IL1RN, TXNRD1, LGALS8, DSCAM, ANGPT2, GRHPR, IL10, HADH, LCN2, S100A3, SERPINA5, SPINK8, IGDCC3, ERVV-1, MSR1, CD46, SERPINA12, ARG1, ARHGEF1, CEMIP2, BRSK2, PEAR1, CLEC2L, CTSH, CASP3, C1orf56, ANXA2, RTN4R, GLP1R, DLG4, CTRB1, C1QL2, SOD2, FGFR2, ITM2A, TREML2, KLK11, CDHR1, DARS1, GAD1, C1R, SLITRK1, HMGCS1, INHBC, MDH1, CCL27, SERPINA9, PON1, STAT5B, CRTAC1, COL15A1, MPIG6B, NPTXR, SERPINA6, IL34, REN, ERBB4, PGLYRP1, HS6ST2, ICOSLG, DOK2, ESM1, BMP6, JAM3, SERPINE1, RARRES1, DDAH1, AKT3, SERPIND1, CSPG4, TYMP, ADA2, CNTNAP2, ING1, PPP1R2, NHLRC3, CYB5R2, EGFLAM, HS6ST1, DCUN1D2, HIF1A, MIF, XG, MORF4L1, FAM20A, CASP10, SMC3, ENO1, ANXA4, CXCL6, DENR, IGFBP1, NFASC, TINAGL1, WIF1, IGBP1, TXLNA, RRAS, UBE2L6, CRISP2, PTPRR, TIMP1, NTF4, VASN, COL9A1, RAD23B, ADAMTS13, IFNL1, RGS10, PMVK, RNASE6, FCN2, PLAU, RELT, REG3A, MOG, COX5B, GC, TNFRSF12A, ICAM3, PPBP, IL7, DKK3, ARF6, HJV, TMPRSS15, PLCB1, NFKB1, AK1, PRND, CLEC6A, STX4, CD33, TXN, HPGDS, CD300A, NXPH1, CRNN, RRM2, TNXB, RLN2, FCRL1, S100A12, DCXR, CD55, HSP90B1, IL21R, SERPINA4, ANXA1, TGFB1, ATP1B1, CHGA, VSIR, GRP, INSL4, NADK, IL36G, PFDN2, VSTM2L, GUSB, PDE5A, PSMG3, GOT1, GKN1, GM2A, RBKS, CCL28, ERBB2, IL15, RABEPK, FSHB, LGALS3, GRN, OMP, DTYMK, GIP, SCARF2, SBSN, LRRC37A2, POSTN, CXCL8, TNFRSF8, MSMB, LRPAP1, GFER, QDPR, FGF20, VASP, NTRK2, GUK1, EDN1, APOA2, TPPP2, NT5C3A, RAB2B, F10, IL36A, AKR1C4, HMOX1, GADD45GIP1, GPHA2, ACP1, NUDT2, DOK1, OLFM4, ACTN2, HS3ST3B1, CD200, TNFRSF10B, DDC, PDGFC, TMCO5A, PDIA4, PDGFRA, PTPRS, RNASE10, PLXDC1, LYSMD3, KRT18, TIMM8A, NUDT5, ICAM5, EIF5, FOLR2, TLR2, TARBP2, F11, BOC, FABP1, CD244, CLEC11A, TNFRSF4, SV2A, DTD1, ISLR2, VWC2, CYB5A, TIGAR, CCL20, VPS4B, CD27, LEFTY2, ECE1, SERPINF2, MYOC, APOA1, SIGLEC1, VCAM1, ANGPTL3, ST13, CHAD, IL3RA, KLK4, EPHA2, PODXL2, CCL14, LYPD1, LAT, PCSK7, GHR, FAP, CDH3, STC1, SHH, SPINT1, AGRP, MAN2B2, JCHAIN, LGALS1, TPP1, ECI2, CELA2A, SAT2, KIFBP, HGS, CA4, CLPS, CDKN2D, TNFSF12, DPP4, RAB27B, AFM, CPVL, NXPH3, MRPL52, ROBO4, CEACAM8, ICAM4, C5, PTGES2, PRSS2, CX3CL1, TMEM132A, CNTN4, XRCC4, FGF7, VCAN, IL2RA, MESD, GAGE2A, SERPINB1, CLEC1B, DCTD, NEO1, IL31RA, SF3B4, PPT1, SH3GLB2, SIGLEC6, PSAPL1, ANK2, FDX2, ARSB, WARS1, NOTCH1, CD209, DDT, CSF3R, CPOX, IL6ST, BCHE, LY75, TF, ANXA11, NPDC1, AGR3, ADAM23, APOD, NTRK3, EFNA4, CCL7, SMPD1, CD163, LRP11, TNFRSF19, IL22, GH1, CRHBP, BST1, TAFA5, SPARCL1, CD63, LGALS4, TSLP, CFC1, TPRKB, DNAJA4, CTRL, TSHB, DBNL, TBC1D5, ALDH2, TMPRSS5, CALCOCO2, HSPB1, LILRB4, MYOM3, S100A16, BLMH, LAG3, TCL1A, CDH2, UGDH, PRTN3, C7, TXNDC5, CDON, LACRT, NMT1, APOF, CA5A, IL2RG, ADAMTS4, IL12RB1, CA8, RTN4IP1, ANXA3, CD59, RELB, DGCR6, ERMAP, SMPDL3A, IL31, CETN2, NOTCH2, IL22RA1, FCN1, PCBD1, FHIT, SPP1, NCAN, CTSF, RNASE1, PLXDC2, SNCA, VEGFA, IGF1R, PTPRH, SAXO6, CD207, PI3, CD177, JUN, BMP10, SEMA4D, PBK, DPY30, GFRA2, MATN2, ANPEP, ACP5, VTA1, C1S, ROR1, NTF3, GLB1, ASPN, TGFBR3, NECTIN4, DAPK2, PDZK1, DNAJA2, CCL19, PTX3, LY9, FKBP7, CLC, SPINK2, ARFIP1, SMOC2, VWA1, LRRN1, IL17RA, AKT2, PDIA3, CCL2, CERT1, ARTN, TAGLN3, SEZ6L2, SCGN, AHSP, PLA2G10, C1QTNF1, LCAT, IL20RB, EFHD1, MYL6B, COL3A1, EIF4B, DPP10, PDE4D, ATP1B2, ICAM1, SLAMF8, FLT1, NDRG1, FURIN, VWC2L, NLGN1, CDCP1, PDCL2, SORCS2, F3, MXRA8, KIR2DS4, FMR1, GBP6, CD72, CCL21, IL1R1, SIRPA, PLXNB3, CSF3, CRH, NT5E, TST, RGS8, FGF12, CUZD1, IL18BP, SIGLEC9, NAMPT, MAPKAPK2, FAM171A2, IGFBP7, IL15RA, PSG1, MCEE, HEBP1, APOL1, PRDX1, MYBPC1, KLK3, PDCD1LG2, MFAP3L, BATF, CCL11, MICALL2, PPCDC, F13B, BID, SUSD1, COMMD1, DNPH1, TLR3, ALPI, MCEMP1, KCNIP4, CR1, IL1B, KLK10, CDK1, ASGR2, TNFRSF14, CHI3L1, STAU1, CCL23, KLK15, CDH17, IL18RAP, CLSTN3, CGREF1, CRKL, VSNL1, BOLA1, C1RL, SCT, PROS1, CYTL1, IL3, LRFN2, CKB, FGR, AGRN, ENPP2, DKK4, NGRN, PPP2R5A, NDST1, PDGFRB, IGFBP6, LRRC59, B4GALT1, GZMH, GALNT2, UMOD, TFF3, NAA10, IGFBP2, ADAMTS1, ADGRF5, AHSA1, TCN1, MAP1LC3A, IL16, GDNF, GMPR2, CLTA, SMTN, SPOCK1, KAZALD1, PTN, VIM, PTGDS, LPCAT2, CBLN1, PLA2G1B, CSNK1D, CRELD1, DLL1, ARHGAP1, ASGR1, TCN2, MYL3, CDH1, ITGB6, CTSZ, CRIPTO, TPT1, RBP7, KIF22, RSPO1, CRYGD, MBL2, SAT1, BGN, DECR1, FGFBP1, FGL1, HPCAL1, CPB1, NUDC, IFNG, SPINK1, SERPINI2, DAPP1, HDGF, SERPINC1, SEMA7A, GDF2, HPSE, LIF, AGT, CBS, BNIP3L, PRKAR2A, ACAN, CPXM1, REG3G, SUMF2, CA3, ART3, MARCO, GSTM4, VPS28, THPO, RSPO3, FCER1A, AZU1, MB, PDCD6, ARL2BP, HBZ, POMC, IL17RB, CPB2, GSN, CCL16, NLGN2, PNLIPRP2, COLEC12, CNPY4, LRIG1, VIT, LBP, FABP6, PSPN, LHB, IDUA, LILRA3, MFAP5, LGALS9, EIF4G3, THSD1, KLRK1, EHBP1, SOD1, PAEP, CD86, NENF, CLEC4G, ANGPTL1, APOE, HRG, PRDX6, NCAM2, CPA2, LAIR1, CCL24, PTS, ADAM9, NGF, CCL18, RARRES2, RAB6B, ACADM, COCH, C1QBP, SIT1, CES1, KYAT1, HGFAC, KLK14, GALNT10, HARS1, HMOX2, SNU13, CXCL9, EEF1D, EIF4E, METAP1, APEX1, PALM, PROC, ITIH5, TAX1BP1, STX1B, LAIR2, S100A4, CETN3, NFATC1, TMEM25, DOCK9, MILR1, PRCP, SCARF1, OSCAR, MSTN, IFNGR2, ITGAL, NCF2, SCARA5, DEFB116, ST3GAL1, FCAR, MYDGF, MEPE, APOB, PILRA, CD5L, BCAN, GBP1, NAAA, ALCAM, CA13, IL2RB, SNX5, CD109, FLT3LG, IGF2R, THTPA, PRL, CGA, TNNI3, TEK, KIRREL2, PECR, TNFRSF21, HK2, CST1, GNLY, TNR, SELL, SEMA3G, FABP4, ANKRD54, PROK1, CSF1, IL12RB2, PKD2, IDO1, CLU, ULBP2, PGM2, FAS, SPON1, PNLIPRP1, HEXIM1, SERPING1, FH, NECTIN2, ST6GAL1, RHOC, CCDC134, GFAP, GALNT3, TERF1, CD5, CILP, MSRA, GZMA, PYY, LRCH4, KRT19, ITGB5, S100A13, RNASE3, IL36R, MAN1A2, PPP1R14A, REG4, ARSA, MMP12, CLGN, BRD1, OGN, IL32, ISM1, CD38, MRPL58, PTK7, CSRP3, CRISP3, THBS4, EPHA4, PPME1, FGFBP3, ECHS1, MFAP4, S100A14, FABP3, FCGR2A, GCG, AP1G2, RANBP1, CALB1, TRIAP1, ACVRL1, CASP2, NPPB, TPSAB1, STX8, FASLG, CA9, IL1RAP, ENAH, FETUB, CXCL11, COL18A1, PGF, CLPP, GH2, DUT, ENPP7, RAD51, CASP8, SSB, ENTPD5, ITIH3, TPMT, FST, GSR, TIGIT, IL7R, RALB, CD93, OMD, CLEC10A, CCDC80, REG1B, PRKAB1, RNF149, BMP4, CD300C, FLRT2, BPIFB1, CANT1, PTPN6, MMP10, SOST, CREG1, PPM1A, SH3BGRL2, FN1, MVK, STIP1, GNAS, NELL1, NRXN3, PF4, EGF, CCL22, CFB, CHL1, PLXNB2, ADGRE2, GLRX5, LMNB1, USP28, TCL1B, DDX25, UBE2B, DYNLT1, TOP1, RIDA, GABARAP, CCDC50, MET, APP, LPO, YWHAQ, HNF1A, CHRDL2, MAD1L1, EDIL3, CTHRC1, CCN1, NCAM1, IL13, TGM2, CAPN3, DCTN6, RBP1, KIR3DL1, COMT, CALCB, PCNA, ITIH4, MAPT, ARB2A, BECN1, BTD, KIAA2013, CNTN1, MAPRE3, MLN, HBQ1, LTO1, ALDH1A1, ITGB2, CDC37, SERPINA1, IFNGR1, PSME2, DIABLO, BAG3, CEACAM21, VSIG2, HAVCR2, FXN, PDCD5, MCTS1, SIGLEC15, ITGB1, SCGB3A1, PRG2, FGF9, CCT5, STAMBP, CD40LG, ABRAXAS2, PLAUR, PCDH9, ITPA, BACH1, KRT5, CDKN1A, GABARAPL1, CST6, CDH5, LGMN, GMPR, CD300LF, SRC, FOLR1, ALPP, SERPINF1, CD58, TRDMT1, APOM, LECT2, LAMP1, DKK1, ADAM22, EDF1, PRSS22, GAS6, AKR1B10, NRP2, USP8, VEGFD, NT5C, ENG, CKAP4, PAFAH2, NBL1, EFNB2, LAMA4, IL19, GBP2, TTN, OSMR, HBEGF, AK2, CHGB, IGSF3, CD70, AMY2A, TXNDC15, PSMA1, EPHA1, IRAK4, TMPRSS11B, ARHGEF10, KLK8, MPO, ATOX1, SORT1, CD300E, IMPA1, SPARC, ENSA, IL17D, HMBS, CLMP, BRDT, NEDD9, IL4R, MMP9, CHCHD10, LYVE1, CINP, ENO3, DNER, AMIGO2, MMP7, TMED4, AMY2B, SPON2, ACY1, TNFSF8, GP5, MMP8, ARID3A, CHIT1, IL17A, TGFB2, IL6R, EPHB4, PTH, GPC5, EDAR, RBM19, PLIN3, HSPB6, PTH1R, CXCL13, ARHGAP5, NAGPA, LYZL2, IL18R1, BTLA, GGH, ROBO2, RUVBL1, NID1, OBP2B, ARHGAP25, HAO1, EGLN1, NRCAM, PZP, SCN2B, PPIB, BMPER, HSPA1A, LIFR, DNAJB14, XCL1, ANGPTL7, LILRB5, CD226, ERP44, OPTC, WFIKKN1, L1CAM, DNAJB6, DPT, ITGAV, CD7, SAA4, NFU1, FCRL5, FGF19, JAM2, TOR1AIP1, C1GALT1C1, ITIH1, SLAMF1, CACYBP, GLA, USO1, SCIN, CFHR2, UNC5D, TFRC, BLVRB, DBI, SHBG, CTSC, BPIFA2, CFHR5, NPTN, LAT2, CA2, TP53, VEGFB, C8B, LRRC25, CPE, KIT, ADAM12, SCG3, GSTP1, CRADD, FGFR4, GET3, GP6, GSTA3, FCRL3, PRDX3, PARP1, PRDX5, HSPG2, ADGRG2, CPQ, IL10RA, GRAP2, UROS, FLT3, NMI, KCTD5, ENPP6, SOD3, VAMP8, CD274, PXDNL, NECTIN1, IL11, NMNAT1, SELPLG, EIF1AX, ITGA2, CBLN4, VNN2, CD3G, BLNK, MAPK13, RNF41, CLINT1, GLRX, CARHSP1, CD14, EDDM3B, ADIPOQ, SMOC1, ADH1B, MASP1, PDRG1, GPI, DSG3, LTBR, CAPG, FABP5, LAP3, IST1, IDS, P4HB, STC2, IRAG2, BRD2, DPEP1, OMG, MFGE8, TFPI, GRPEL1, TNFRSF10A, STX7, CCL15, TNFSF11, SATB1, HEPACAM2, SERPINB5, TGFBI, PDIA5, KLK7, ITGB7, DAG1, BGLAP, USP25, SNAPIN, TNFRSF11B, GSTT2B, FGA, TFPI2, SEZ6L, CHP1, ADM, TMPRSS11D, IL17F, OPHN1, RNASE4, SLMAP, TREM2, TLR1, PSME1, BIRC2, LEP, KIR3DL2, SERPINA3, MANSC4, DYNLT3, IGFBP4, LDLR, RNASET2, ARHGAP45, B2M, BTN2A1, ITGA5, GDF15, ACADSB, IL20RA, CD80, ENPEP, MANF, PPY, KLB, ACP6, AHSG, CRYBB2, IGDCC4, PRKCQ, CDNF, LGALS3BP, SERPINA7, CXCL3, VAV3, LRTM1, FSTL1, SNAP29, RPA2, YARS1, PPP3R1, CXCL17, AGR2, SERPINB8, PDGFA, TNFRSF9, LY96, IL33R, GAL, SIGLEC7, CFHR4, IL20, CD2, TNFSF13B, LILRA4, DSG2, VTI1A, ACHE, CFH, FLT4, HTRA2, DHPS, ZNF174, PCSK9, SIRT5, LEPR, PNLIP, SNAP25, PRKG1, KIR2DL2, FOLR3, COL1A1, TNC, CTSE, EPO, CFI, SIRPB1, SIGLEC5, LONP1, ARG2, PAFAH1B3, ACOT13, QPCT, SFTPD, CLEC4D, RGMA, VSIG10, RAB39B, CALY, PIGR, IL1R2, SPINT2, SEMA6C, UFD1, SFRP1, GCLM, MMP13, S100P, REXO2, CLEC7A, CD79B, CRLF1, ERBB3, CRIP2, CTSB, KIF1C, SUOX, HAGH, MDK, CRYBB1, AIF1, CTSD, MDGA1, WFDC1, PTGR1, TIMP2, PGD, SHMT1, LRIG3, CA11, INSL3, MMP1, TNFRSF13B, FABP9, BST2, CDH15, GNPDA1, SUGT1, ALDH5A1, ERN1, APOA4, HRAS, BSG, TNFRSF17, VWF, PQBP1, FCRLB, STOML2, ARHGAP30, SLAMF6, ABO, INHBB, CNTN5, MSLN, FAM3D, PMM2, OXT, TFF2, CPLX2, MZB1, CCL17, NAGK, NAP1L4, CR2, TNFSF14, F9, SLIT2, CHRDL1, FGF23, MEGF10, TNF, IFNL2, REG1A, AGER, ADAMTS15, SWAP70, SPINK5, TIMP4, CNTN2, IGLON5, EFCAB14, VAT1, GFRAL, FAM3B, TK1, ENO2, ACE2, PLTP, PSMD9, EIF4EBP1, MAP2K1, DCTPP1, PRSS8, IDI2, ECM1, FOLH1, ENTPD2, CCL3, IL1A, BCL2, CFP, MUC16, SPART, TPSG1, GCNT1, TDP1, SPINK4, FKBP1B, KIR2DL3, TNFAIP8, HSD17B14, UXS1, NSFL1C, LTB, NCR1, FRZB, TMEM106A, GPR101, PTPN9, TGFBR2, IL5, EPHA10, CA12, FCGR3B, KLRF1, IL13RA1, RBM17, CD99L2, LILRB2, AOC1, TNFRSF1A, PPIF, ABHD14B, EFEMP1, CCL8, BAG4, HAVCR1, MTHFSD, TANK, OSTN, AMIGO1, ERP29, CTRC, FABP2, PKLR, ATP1B3, CTF1, GPD1, CXCL14, ZP4, CSNK2A1, ADGRG1, APOH, CD200R1, ALDH3A1, BTC, PDCD1, PDAP1, PSIP1, FEN1, NDUFA5, CLIC5, NELL2, FKBP4, SELE, DIPK1C, FIS1, TG, CPA4, DCUN1D1, SCN4B, IL5RA, NOTCH3, PARK7, ANGPT1, SMAD2, ANXA10, TBCA, SERPINE2, ATXN3, COL28A1, GAPDH, CCN4, AKR1B1, HDAC8, DOC2B, PSAP, KLKB1, FCER2, NEK7, TP53I3, ABL1, BCAM, STX3, STK24, CRTAM, CDH6, OLR1, MYO6, PLA2G7, C9, TNFRSF6B, RBP5, CD48, LRTM2, MMP3, FCRL6, NEFL, IFNAR1, FOXO3, COL6A3, CXCL10, AMBP, FKBP14, INSR, APRT, SEMA4C, PYDC1, SULT2A1, ENTPD6, MAPK9, CCS, GZMB, MTIF3
Column: 44320_2025_158_MOESM5_ESM.xlsx-EV4-HGNC_symbol

Paper: PMC12672695 (part 1 of 3)
